Paper: PMC7695642
Gene lists read by software from the paper's tables and supplementary files (Rummagene). Names were converted to human gene symbols, whatever the organism studied; row order is not kept.

Column: SCT3-9-1651-s001.docx-2-Antibody
Caption: Cell types used and their sources are listed in **Table S1**  Appendix S1: Supporting information  Click here for additional data file
Genes (12): THY1, ANPEP, ITGB1, MME, PTPRC, CD44, NT5E, ALCAM, KIT, PECAM1, CD14, CD34
